Gene lists read by software from the paper's tables and supplementary files (Rummagene). Names were converted to human gene symbols, whatever the organism studied; row order is not kept.

Genes (175): ADAMTS10 ADD2 ANK2 ANO1 AP1S2 ARL4C ARMH4 BCL11A BTN2A2 C18orf54 CA4 CALB2 CALCRL CASR CAV2 CCND1 CCND2 CCNE2 CD28 CD44 CDCA4 CDH5 CECR2 CELF2 CEP170 CEP55 CGNL1 CHST11 CITED4 CLDN14 CLNK COL15A1 COL19A1 COL4A1 CRB2 CSTA CTSS CYP24A1 DACH1 DCLK1 DCLK3 DIPK2A DIRAS1 DLGAP5 DUSP1 E2F2 EDA2R EEIG2 EFNA3 ELK3 ELMOD1 EPHA2 ERBB4 ETS1 FLT1 FNDC5 FREM1 FSCN1 FSTL1 GABRB2 GAD1 GJC1 GNB4 GPC2 GPR65 GRIK3 HAPLN1 HSPG2 IFNG IGFBP3 IGSF11 IKZF2 IL16 IL1RAP IL1RN IL4R IRF4 ITPRIP JAZF1 KCNE4 KCNJ2 KCNK10 KCNK2 KCNV1 KLF4 KLHL3 LAMP3 LCP1 LHFPL6 LIMD2 LIPA LOXL3 LRP1 LRRK1 LURAP1L MAP3K20 MEF2C MEX3B MMP16 MYB MYBL1 NFATC2 NHERF4 NOS1 NOX4 NR5A2 NRP2 OLFML2A OSBPL6 P2RY1 PAQR9 PCDH17 PCDHB10 PGF PHF19 PLCL1 POU2F2 PRDM1 PRKCH PROX1 PRR11 PRRX1 PTPN12 PTPRD PXDN RAB3D RAB9B RAP2B RAPGEF5 RASSF3 RBP4 RFX8 RHOJ RIMKLA RNF145 RNF149 RNF217 SACS SCARB1 SCN2A SEL1L3 SEMA3A SEMA4B SERPINB9 SFXN2 SH2B3 SLC13A3 SLC27A6 SLC30A8 SLC37A2 SLC4A7 SLC6A17 SLC7A11 SLIT2 SNAP25 STC2 TFAP2A TGFBI TMCC1 TNFSF13B TRANK1 TRIM71 TRIM9 TROAP TTPA UHRF1 UPP2 USP2 USP37 VCAN VEGFA VTCN1 YBX3 ZNF257 ZNF80
Column: medi-103-e39424-s001.docx-1-Target

Paper: PMC11365686
